Gene lists read by software from the paper's tables and supplementary files (Rummagene). Names were converted to human gene symbols, whatever the organism studied; row order is not kept.

Genes (155): REEP2 RIMKLB PLEKHG4B GNGT1 KIFC3 TMEM59L GABRD MPP2 DNAI4 DRD4 MEOX2 GPD1L PLSCR3 HOXC11 RPS6KA5 MUCL3 HOXC6 FSTL3 PPFIA4 TNNT2 MPC1 BRIP1 JPH3 BAMBI CDKN2A CCDC136 GSTM2 ANKZF1 SPIN3 FSCN1 HAUS6 CRYAB ZNF132 ZDHHC11 SPTBN4 DLX2 TEX11 ALPP GABRA4 GRIK5 CENPW ARHGEF25 FAM110D CCBE1 MYL9 PLAC1 ALOXE3 MS4A1 ASIC3 KPNA2 NOTCH3 TNNT1 NPIPA3 CILP2 MYH7B RNASE1 ZNF692 NPIPB5 TNFRSF19 H2AC14 CALML6 PRELP BARX1 CAPS HAMP SPOCD1 RHOD GJB6 ITIH6 TLX2 GPR146 ERFE FOXC1 ODAD1 CBLN2 PGM5 HSPB7 PTH1R CIMIP2A SGCA PDLIM7 SLC6A1 PCOLCE2 MAP6 FCRLB KNDC1 ITGA7 LCN12 CCDC78 SCARF2 TAS1R1 FJX1 ZFP2 NAT2 DEPDC1B PYGM QSOX2 INHBB ADAM8 COMP MGP RSPO3 KCNK15 HES7 NAT1 CNN1 COXFA4L2 MC1R STC2 ATP2A1 SLC16A8 CHEK1 HOXD4 ATP8B1 HLX SCP2 FABP4 NXPH4 FGF19 APELA NLGN1 PTPRN TCHH CIMAP1D DTNA MYO1D CADM3 PODN FLNA DPP7 HSF4 CCL15 TRAF5 ADAMTSL2 PLN GAST SMOX BRICD5 CCDC187 TPM2 GRIN3B ANKRD53 ADAMTSL4 TRIP6 CORO6 ULBP2 ITGB1BP2 KCNJ14 CHRNB4 AHNAK2 PLPPR3 MAN1A1 AOC3 PRNP KBTBD11
Column: Table4.XLSX-Sheet_1-Unnamed_6
Caption: Click here for additional data file

Genes (40): TXNDC12 PYGM ABHD6 MAN1A1 CHEK1 MORC2 KPNA2 SMOX NOL11 GPD1L CCBE1 PGM5 PCOLCE2 TEX11 FAM193B HAUS6 MPC1 CENPW MYO1D MCM6 HSPB7 CADM3 CNN1 B3GALT6 ATP8B1 ABCE1 PSMD12 GSTM2 QSOX2 TPCN1 PALB2 SCP2 SSX2IP SNRPG ADAMTSL4 FCRLB ZW10 CORO6 AOC3 ALDH6A1
Column: Table6.XLS-Sheet1-gene_name
Caption: Click here for additional data file

Paper: PMC9244534
